Paper: PMC4490400
Source: Rummagene, which extracts columns of genes from supplementary tables. Genes are given as human symbols even where the study used another organism, and not in the table's order.

Column: ncomms8207-s3.xlsx-Sheet1-Unnamed_1; ncomms8207-s3.xlsx-Sheet1-Unnamed_11
Caption: Supplementary Data 2Significantly mutated genes in anaplastic oligodendroglioma in this series and in TCGA samples
Genes (26): ARID1A ARID1B ATRX BABAM2 BCOR CCDC30 CIC DOP1A EGFR FUBP1 GLUD1 HDAC2 IDH1 IDH2 NEO1 NF1 NIPBL NOTCH1 NOTCH2 PIK3R1 RBPJ SETD2 SMARCA4 TCF12 TP53 ZNF292
